Paper: PMC11703355 (part 3 of 3)
Source: Rummagene, which extracts columns of genes from supplementary tables. Genes are given as human symbols even where the study used another organism, and not in the table's order.

Column: IEPI_A_2435244_SM8871.xlsx-Table_S2-EHMT2_R_K
Genes (148): ACSM3, ADNP2, AHDC1, AIFM1, ANKRD28, AR, ARL4D, ATF7IP, BRD2, BRD3, BRD4, BUB1, BZW1, CACNA1A, CBX1, CBX3, CBX5, CCDC33, CCT3, CCT7, CDK8, CDY2A, CDY2B, CDYL, CEBPB, CHAF1A, CHAF1B, CHAMP1, CHD4, CIC, COIL, COPRS, CSNK2A1, CTBP1, CTBP2, CTNNA3, CUL3, CUX1, DNAJC8, DNMT1, DNMT3A, DSN1, E4F1, EED, EHMT1, EHMT2, EIF4A3, EIF4ENIF1, ELF2, ELF4, ELK3, EPDR1, ESCO1, ESCO2, ESR1, ESR2, ETV3, EXOSC7, EZH2, FAM161A, FBXO38, FBXW7, FEV, FOXO1, FSCN1, GATA2, GFI1, GFI1B, GNA13, GRIP1, GSTM3, HDAC1, HDAC2, HGS, HIC2, HMGN3, HNF4A, IGF2BP1, IRF8, ITGB5, JARID2, KAT2B, KCNAB2, KDM1A, KDM1B, KLF12, KLF3, KLF5, KLF6, KLF8, L3MBTL1, LHX2, LHX4, LIG1, LIMS1, LMNA, LMO2, LNX1, LRWD1, MAD2L1, MAD2L2, MAX, MAZ, MECOM, MED12, MED23, MED30, MED6, MIER2, MIS12, MKRN2, MOV10, MX2, MYB, MYOD1, MYOM2, NAA10, NAA11, NAPRT, NFIC, NFIX, NHLH1, NPAS1, NPRL2, NSL1, NXF1, PLOD3, PRDM1, RARRES1, RD3, RELB, RERE, RPA1, RPA2, RUVBL2, SIRT6, SMARCAD1, SOX2, SUV39H2, TRIM28, UHRF1, UHRF2, WIZ, ZBTB46, ZNF217, ZNF223, ZNF462, ZNF644

Column: IEPI_A_2435244_SM8871.xlsx-Table_S2-EHMT1_R_K
Genes (124): ABHD10, APEX1, ARL4D, ATXN1, BCL6, BIRC3, BMI1, BRD2, BRD3, BRD4, CBX1, CBX3, CBX5, CDK7, CDK8, CDY2A, CDY2B, CENPA, CHAF1A, CHAF1B, CHAMP1, CHD4, CIC, COIL, COPRS, COPS5, CSNK2A1, CSNK2A2, CTBP1, CTBP2, CUL3, DNAJC9, DNMT1, DNMT3A, DSN1, EED, EHMT1, EHMT2, ELF2, ELF5, ELK3, ESR1, ETV3, EZH2, FEV, GATA2, GMNN, HDAC1, HDAC2, HEATR3, HEATR5B, HIF1AN, HNF4A, HNRNPL, IRF8, JARID2, KDM1A, KLF12, KLF3, KLF8, L3MBTL1, LHX2, LHX4, LIG1, LRWD1, LZTR1, MAD2L1, MAD2L2, MAP1LC3B, MAX, MCM6, MDM2, MIER2, MIS12, MPHOSPH8, MYB, MYOD1, NFIA, NFIB, NFIC, NFIX, NHLH1, NOAZFP, NR3C1, NSL1, NUDCD2, NUMA1, PARP1, PAX6, PMF1, POGZ, POLR1E, RARRES1, RCOR1, RCOR3, RELA, RGS12, RING1, RPS19, SIRT6, SMARCAD1, SOX15, SOX2, SP7, SPOP, SUV39H1, SUV39H2, TEAD1, TFAP4, TLX2, TLX3, TNIP2, TP53, TRIM15, TRIM28, USP7, VSX1, WIZ, YY1, ZBTB2, ZBTB46, ZNF217, ZNF462, ZNF644

Column: IEPI_A_2435244_SM8871.xlsx-Table_S2-SUV39H2_R_K
Genes (68): ACTBL2, AKAP9, AP4E1, AP4M1, APPL2, AR, ARG1, ARHGAP18, BLZF1, CBX1, CBX3, CBX5, CBX7, CCDC43, CCT3, CCT4, CCT5, CCT6A, CCT7, CCT8, CDCA4, CEP70, CGGBP1, CHMP1A, CHMP2B, EHMT1, EHMT2, EPB41L1, EWSR1, FAM20C, GOLGA6L9, GSTCD, ID2, KCTD17, KLF3, KLHDC4, KRAS, LCA5L, LNX1, LRIF1, MAGEA11, MCM3AP, MTF2, NAA25, NME4, NUMA1, PHF19, PUS7, QRSL1, RAB3IP, RASSF1, ROCK1, ROCK2, SASH1, SH2D4A, SHC1, SLK, SMAD5, SNF8, TCP1, TTC9C, TUBA1C, WIZ, ZNF212, ZNF557, ZNF57, ZNF622, ZNF644

Column: IEPI_A_2435244_SM8871.xlsx-Table_S2-SUV39H1_R_K
Genes (147): AHR, AKAP5, ARHGAP1, ATE1, ATF3, ATF7IP, ATP6V1B1, BAHD1, BCL11B, BRINP1, CABIN1, CBX1, CBX3, CBX4, CBX5, CCT2, CCT3, CCT4, CCT5, CCT6A, CCT7, CCT8, CDC23, CDC73, CDCA4, CDCA7L, CEP70, CHD4, CIT, CLK3, CRBN, CRELD2, CTNNB1, CTPS2, CUL4B, DAW1, DAXX, DBF4B, DCAF8, DCPS, DDB1, DDI2, DNMT1, DNMT3A, DNMT3B, DVL3, EHMT1, EHMT2, ELOF1, ENKD1, EPC2, ESCO1, ESCO2, ESR1, EZH2, FBXO44, FGD5, FOXP3, FRMD6, FYN, GFI1B, GOLGA6L9, GPATCH2L, GTF2H2C_2, GTPBP2, HDAC1, HDAC2, HDAC4, HDAC5, HDAC9, HDLBP, HMGN5, HOOK2, HTATSF1, ID1, ID2, IGFBP4, IL16, ING4, INTS2, KDM1A, KIF11, KLHDC4, KLHL20, L3MBTL2, LENG8, LHX8, LNX1, LOXL4, LZTS2, MAGEC1, MALT1, MBD1, MBD4, MCM3, MCM6, MCMBP, MCRS1, MDM2, MECOM, MECP2, MGA, MID1IP1, MRPS26, MSANTD3, MTF2, MTO1, MYC, MYOD1, NFATC2, NR1H2, NR1H3, NUMA1, OPA3, PA2G4, PDCL, PHF19, PNKP, PPP1R16A, PRAM1, PRIM2, PRMT6, PSMC1, RARA, RASSF1, RASSF2, RB1, RBL1, RBL2, RIN3, RRP8, RSPO2, RUVBL2, SBF1, SETDB1, SIRT1, SLFN12, SMAD3, SMAD5, U2AF1, USP24, USP34, USP9X, ZKSCAN5, ZNF644, ZNF649, ZNF670

Column: IEPI_A_2435244_SM8871.xlsx-Table_S2-KMT2A_T_K
Genes (149): ABT1, ACTR8, AFF1, AFF4, AGR2, APEX1, AR, ASH2L, ATN1, BOD1L1, BRD4, BUB3, CBX3, CBX4, CCNT1, CCT6A, CDC27, CDC73, CDK9, CHD3, CHD4, CIT, CREBBP, CTNNB1, CTR9, DOT1L, DYNLT1, E2F2, E2F4, E2F6, ELF1, ELF2, EN1, ESR1, ESR2, EWSR1, EZH2, FASN, FBXW7, FGFBP1, GEMIN5, GRWD1, HCFC1, HCFC2, HDAC1, HDAC2, HECW2, HMGN5, ING4, ITGB1, KANSL1, KANSL2, KANSL3, KAT6A, KAT8, KDM5B, KDM5D, KDM6A, KDM6B, KIF11, KLF12, KLF3, KMT2A, KMT2B, KMT2C, KMT2D, KRAS, KRR1, LDLR, LEO1, LGR4, MAP3K5, MBD3, MCRS1, MED14, MED15, MED17, MED8, MEN1, MLLT1, MTM1, MYB, MYCN, MYO1E, NAA40, NCOA6, NFIX, NFYC, NOAZFP, NUCKS1, NUCLEOLIN, NUMA1, NUP50, OASL, OGT, PIH1D1, PIK3R2, PKN1, PLEKHA4, POLR1E, POLR2A, PPIE, PPP1R15A, PRKRA, PSIP1, PTEN, RBBP4, RBBP7, RERE, RNF2, RPL13, RPL13A, RPL3, RPL36, RPLP0, RTF1, RUNX1, RUVBL1, SBF1, SENP3, SET, SETD1A, SETD1B, SIN3A, SIRT7, SMARCA2, SMARCB1, SMARCC1, SMARCC2, SOX2, SSRP1, SUPT5H, SVIL, SYMPK, TADA3, TAF1, TAF6, TAF9, TASP1, TBP, TMCO1, TOP1, TP53, WDR5, YEATS2, YY1, ZBTB35, ZNF608, ZZZ3

Column: IEPI_A_2435244_SM8871.xlsx-Table_S2-KMT2B_T_K
Genes (68): ANXA1, APEX1, ASH2L, ATG7, ATN1, ATXN1, BCL6, BOD1L1, BUB3, CBX3, CEP135, ELF1, ELF2, ELF4, ELK3, ESR1, ESR2, GRB7, HCFC1, HCFC2, HNF4A, KANSL1, KANSL2, KANSL3, KAT8, KDM6A, KLF12, KLF3, KLF8, KMT2A, KMT2C, KMT2D, MCRS1, MEN1, MTDH, MYB, NCOA6, NFIX, NOAZFP, PAPSS1, PAXIP1, PHF20, PIK3R3, PIN1, PSIP1, RCC1, RERE, RNF123, RPL37A, SELENBP1, SETD1A, SETD1B, SMAD3, SMARCB1, SP7, TADA3, THOC2, TK1, TNRC6A, TRIM55, TRIM63, WDR5, YEATS2, YY1, ZBTB35, ZNF512B, ZNF608, ZZZ3

Column: IEPI_A_2435244_SM8871.xlsx-Table_S2-KMT2C_T_K
Genes (76): AK1, ASH2L, ASXL1, ASXL2, ASXL3, ATN1, BAP1, BOD1L1, BUB3, CALR, CDC73, CLPB, DYNLL1, DYNLL2, ELAVL1, ELF5, EN1, ERG, ESR1, ESR2, EZH2, FASN, GCM1, HAX1, HCFC1, HCFC2, HNF1A, HNF1B, HNF4A, KANSL3, KDM1B, KDM4B, KDM6A, KLF15, KLF4, KLF5, KMT2A, KMT2B, KMT2D, LHX1, LHX2, LHX3, LHX4, MAPK14, MEN1, NCOA6, NFIB, NFIX, OGT, PABPC1, PAX2, PAX7, PAX8, PAXIP1, PHF20, PIGR, PPARG, RING1, RNF123, SETD1A, SETD1B, SMAD2, SMARCB1, SOX2, SP7, TBR1, TCOF1, TEAD1, TLX1, TLX2, TLX3, TNRC6A, TRIM25, UTY, WDR5, YTHDC1

Column: IEPI_A_2435244_SM8871.xlsx-Table_S2-KMT2D_T_K
Genes (98): ALG13, AR, ASH2L, BOD1L1, BUB3, CDC6, CHEK2, CTNNB1, DYRK1A, E2F2, E2F3, E2F5, E2F6, EEF1B2, ELF4, ELF5, ELP3, EN1, ERG, ESR1, ESR2, ETS1, ETV5, EYA2, EZH2, FBXW7, FOXK2, GCM1, GOLGA2, GRWD1, HCFC1, HCFC2, HERC2, HNF1A, HNF1B, HNF4A, IRF8, KDM4B, KDM6A, KLF15, KLF3, KLF4, KLF5, KLF8, KMT2A, KMT2B, KMT2C, LHX1, LHX2, LHX3, LHX4, MANF, MAX, MEF2D, MEN1, MKI67, MYB, NCOA6, NFIA, NFIB, NFIC, NFIX, NR3C1, NUP155, PAX2, PAX7, PAX8, PAXIP1, POLR2A, PPARG, PPP1R21, PYGO2, RBM45, RELA, SENP3, SETD1A, SETD1B, SETD3, SMAD1, SMAD9, SMG7, SOX2, SOX5, SP7, SRRM1, STAT4, SUPT5H, SUZ12, TBR1, TEAD1, TLX1, TLX2, TLX3, TP53, TRIM37, UBAC2, UTY, WDR5

Column: IEPI_A_2435244_SM8871.xlsx-Table_S3-Histone_Mimicry_Candidate
Genes (68): APEX1, AR, ASH2L, ATRX, BRD4, CAMK2A, CBX4, CBX5, CCDC33, CDC73, CDYL, CHAF1A, CHAMP1, COPS5, CPSF4, CSNK2B, CUL4B, DIMT1, DNMT1, EEF1A1, EHMT2, ELAVL1, ESR1, EZH2, HDAC1, HMGN5, IRF8, JARID2, JMJD6, KDM1A, KLF12, KRAS, LMNA, LRIF1, MDC1, MECP2, MTF2, NACA, NPM1, NR2F1, NR2F2, NUCKS1, NXF1, PARP1, PELO, PHF19, PIP4K2A, POLR1E, POLR2A, RAB3IP, RB1, RNF123, RPL4, RSL1D1, SETD2, SIRT1, SSRP1, STIP1, TAF6, TEAD1, TP53, TPX2, TRIM25, UHRF1, USP7, WIZ, YY1, ZNF644
